Source: Rummagene, which extracts columns of genes from supplementary tables. Genes are given as human symbols even where the study used another organism, and not in the table's order.

Genes (289): ACTR2, ST14, TUBB8, CHCHD3, MPDU1, BSG, SLC7A5, MTCH2, EIF2S3, SLC4A7, GSTK1, RAB10, FN1, UTRN, ALDH3A2, PDIA3, GNAS, HTRA2, RAB14, PLXNB2, SPTBN1, CANX, MYO1E, SLC3A2, SLC25A6, ITGB1, NDUFB9, IGF2R, XRCC5, LMAN1, SHMT2, HNRNPM, SIGMAR1, ACLY, MARCKS, LGALS3, HMGB1, NDUFB10, B2M, ITGA5, NUCB1, ABCG2, LAMC1, PDIA4, ATP2B1, TNPO1, AP2M1, KPNB1, HSPH1, EEF1A1, PCYOX1, SPINT2, LGALS3BP, HNRNPU, VDAC2, HSPA5, HM13, TMEM205, ACTN1, RER1, RHOA, GNB1, RAB35, GFER, IDH2, PSMA4, MACF1, DDX3X, CRTAP, CORO1C, RAB5C, PHB2, MAGT1, QSOX2, PHB1, CALR, ATP5PD, ACADM, EPN1, P4HB, TJP2, MYO1B, HMOX2, HNRNPC, SLC1A5, CD59, ALCAM, LAMB1, SLC27A4, EPHA2, VIM, ITPR3, MCAM, HSPA9, EGFR, PDIA6, REEP5, NPC2, KHDRBS1, PVR, ENG, CD9, SACM1L, MAP4, ETFB, ATP5F1C, ATP2A2, RALA, MTHFD1, PTGFRN, SCFD1, AHCY, L1CAM, DAG1, SOD2, PRDX3, SUCLA2, SFN, RAB2B, CD99, HSD17B7, GPC1, TUBB, HADHB, HSD17B10, UQCRC2, KRT18, RRAS2, EEF1G, LDLR, C1QBP, PA2G4, PLOD1, CYB5R3, CD109, P3H1, LRPAP1, SSBP1, ACTN4, VMP1, ACOT13, RHOG, ATP2B4, LRRFIP1, HSP90B1, SUSD2, KRT2, RAB2A, RAP1A, GNAI2, ERP44, CD276, SLC2A1, ITGA3, PLEC, MTDH, ITGA6, ETFA, RPS27A, MYO1G, PACSIN3, CD70, GLG1, MDH2, SLC25A11, SLC16A1, SLC25A1, CAP1, TXNDC5, HNRNPL, GNB2, GOT2, CKAP4, RTN4, RAB6A, AK2, ACAT1, CRYZ, COMT, TUBB4B, RRM1, MYO1C, HNRNPD, IQGAP1, SLC16A3, NSF, ARPC1B, BCAM, ACAA2, AP2A1, SCRIB, UGGT1, DECR1, ITGB4, RAB7A, DSP, MISP, PON2, CLPTM1, ITGB5, CSNK2A1, PLSCR1, SND1, LAMC2, DNAJC3, SLC25A5, RAN, LIMA1, MYOF, DDX23, HMGB2, PPFIBP1, RBMX, AXL, PAICS, CS, GNA13, RAB21, TRAP1, ECHS1, FH, DYNC1H1, MAP7, CAPRIN1, FBLN1, RAB1B, FASN, VAT1, TMEM109, HYOU1, GANAB, TAP2, KTN1, IMPDH2, SNRPN, FSCN1, ICAM1, SCARB1, ISOC1, CKMT1A, HSPD1, ITGA2, PLOD3, ERAP1, EWSR1, LMO7, AK4, PODXL, IGF1R, G3BP1, CAT, SMC3, TGOLN2, PGRMC1, MYO6, SLC25A3, ALPP, CLIC4, SERBP1, SDC4, VDAC3, PRDX4, CAVIN1, DDX5, RAB5A, RAB11A, NPTN, ADD1, TUFM, RAB1A, ABCC1, ERP29, CHP1, RDX, RTN3, ACOX1, CDH1, CD44, ATP1B3, TPBG, ATP1A1, LIN7C, RAB5B, ARL6IP5, MT-CO2, CAV1, DHRS4, TST, MELTF
Column: Table_2.XLSX-suppl-table-dep294-Symbol
Caption: proteins were significantly differentially expressed (fold change > 2, p-Value < 0.05, Figure 2A, **Supplementary Table 2**)  Click here for additional data file

Genes (10): EGFR, ITGB5, ITGA3, ITGA6, ITGA5, ITGB4, ITGA2, ITGB1, EPHA2, IGF1R
Column: fcell-09-621810.nxml--Symbol
Caption: receptors, including 3 receptor tyrosine kinases and 7 integrin family members, are compiled in **Table 3**  Dysregulated signaling receptors in 5-8F vs. 6-10B cellsEGFRIGF1RITGB1ITGB4ITGA2ITGA3ITGA5ITGB5ITGA6EPHA2

Paper: PMC8219959
